Paper: PMC8739784
Gene lists read by software from the paper's tables and supplementary files (Rummagene). Names were converted to human gene symbols, whatever the organism studied; row order is not kept.

Column: fpubh-09-784958.nxml--Unnamed_0
Genes (11): ABCA7 CR1 APOE SORL1 CLU PSEN2 AKAP9 PICALM GRIN3B APP PSEN1
